Paper: PMC8836079
Gene lists read by software from the paper's tables and supplementary files (Rummagene). Names were converted to human gene symbols, whatever the organism studied; row order is not kept.

Column: ijms-23-01468.nxml--Gene_Name
Caption: such as trophoblast glycoprotein (log2 ratio = 1.20), were found to be differentially expressed (**Table 1**)  Extracellular matrix proteins in spheroids at 14 days versus ones at 7 days (CD14 vs. CD7) and carnosine treated spheroids at 7 days versus control spheroids (PD7 vs. CD7)TFCOL6A3STOML2FBN1INSSLC1A5TPBGMFAP2GPNMBMIFRAP2BMMECCDC47LAMTOR1BSGEMILIN2MANFITGAVLOXL1CD248SCARB2NT5EARL8BTHY1COL6A2LAMP1ESYT2CD81CD44EMILIN1HLA-AMARCKSLAMP2PLPP3FN1
Genes (35): STOML2, INS, CD44, PLPP3, ESYT2, LAMP2, COL6A2, MIF, NT5E, CD248, GPNMB, EMILIN1, RAP2B, COL6A3, BSG, LAMP1, CCDC47, SLC1A5, SCARB2, FN1, LAMTOR1, TF, MARCKS, TPBG, MME, LOXL1, MFAP2, ARL8B, CD81, MANF, HLA-A, EMILIN2, THY1, FBN1, ITGAV
